Paper: PMC3102205
Source: Rummagene, which extracts columns of genes from supplementary tables. Genes are given as human symbols even where the study used another organism, and not in the table's order.

Column: 280_2010_Article_1435.nxml--Gene_name
Caption: upregulated in carboplatin-resistant DMS53 cells revealed a number of genes linked to cancer (Table **1**)  Highest differentially upregulated genes: no treatment, carboplatin-resistant (CarboR) versus parentalHCLS1UNQ2541KLHL1SEPT1FUT3TPM4ANGRNASE4CLCA1LOC199725PNMA3VCX3APNMA5LOC340061SUCNR1VCXVCX2PNMA6AFBXL13VCYTMEM71STMN2HOXB9ZNF179TSPAN1FER1L3SEZ6COL8A1ANXA3LECT1SHC2ARHGDIBPRSS16BRDG1HOXC9FSTHGD
Genes (35): PNMA3, VCX2, PNMA5, VCY, SUCNR1, ARHGDIB, SEZ6, HCLS1, SEPTIN1, CNMD, VCX3A, MYOF, STMN2, PRSS16, TSPAN1, RNASE4, HOXB9, COL8A1, TMEM71, HGD, ANXA3, FUT3, HOXC9, TPM4, RNF112, KLHL1, PNMA6A, FBXL13, SHC2, ANG, LCN15, CLCA1, STAP1, FST, VCX
